Paper: PMC7377579
Gene lists read by software from the paper's tables and supplementary files (Rummagene). Names were converted to human gene symbols, whatever the organism studied; row order is not kept.

Column: eurheartj_41_28_2618_s6.docx-25-Unnamed_10; eurheartj_41_28_2618_s6.docx-26-Imputation_information_of_variants_in_Iceland_Denmark_and_UK_Biobank_1; eurheartj_41_28_2618_s6.docx-31-Variant_association_with_phytosterol_levels_in_Iceland
Caption: Detailed description of the studies included and methods used is provided in **Supplementary material online**  Click here for additional data file
Genes (49): TOP1, ABCB11, DDX56, FAM24B, MTARC1, FN1, APOB, FADS2, GSTM4, TRPS1, TOMM40, EVI5, ANXA9, BRCA2, HPR, MTMR3, NYNRIN, SPTY2D1, ABO, CELSR2, GPAM, CSNK1G3, MAPKAPK5, PLEC, ITGB3, UNK, PNLIPRP2, DLG4, NECTIN2, ABCG8, FUT2, ABCA6, DNAH11, ATXN2, TIMD4, MACO1, ABCG5, DHODH, MAP3K19, HFE, FRK, VLDLR, DDX18, NPC1L1, PCSK9, SLC22A1, DNAJC13, HNF1A, LDLR
